Paper: PMC5166531
Gene lists read by software from the paper's tables and supplementary files (Rummagene). Names were converted to human gene symbols, whatever the organism studied; row order is not kept.

Column: jcav07p2221.nxml--Gene_Title
Caption: Table **1**  Summary of differentially expressed genes associated with lipid biosynthetic process (GO:0008610) that showed positive associations with cancer invasiveness in the transcriptome of urothelial carcinoma of the urinary bladder (GSE31684)HSD17B2HMGCS2DGAT2FDFT1PRKAA1PRKAB1CLN8WDR61MOGAT2PTGISSCD5PTGS1IDI1ELOVL5ELOVL4CYP51A1HMGCS1LSS
Genes (18): CLN8, CYP51A1, DGAT2, ELOVL4, ELOVL5, FDFT1, HMGCS1, HMGCS2, HSD17B2, IDI1, LSS, MOGAT2, PRKAA1, PRKAB1, PTGIS, PTGS1, SCD5, SKIC8
